Gene lists read by software from the paper's tables and supplementary files (Rummagene). Names were converted to human gene symbols, whatever the organism studied; row order is not kept.

Genes (89): CFI, PSMA6, FCHSD1, GNAS, ADCY9, GTF2F2, NPAS3, PLEKHO2, FOXP3, SLCO2B1, TTC32, SUN2, TRPM2, JAK2, CD2, ABHD14A, CMBL, GCH1, FSAF1, GBGT1, CCDC34, IL27RA, GPT2, PIEZO1, HMGN3, SERPINB1, ME1, PRKRA, PABPN1, ELP3, STEAP3, KLF16, CSPG5, RNF32, ELP6, DUSP12, FBXO16, TSPAN7, SIRPA, ITGAM, RIN1, ANAPC13, UBE2L3, APOL4, DCTN6, STAB1, SLC6A12, CYBRD1, SRP9, NLRC5, VSIG4, CCL8, SIT1, CNPY2, ALOX5AP, CD302, PADI2, JADE2, BTN3A1, THEMIS2, RNPEPL1, SERPINB9, GKAP1, DEMA1, GIMAP7, COX20, GSKIP, TSPAN6, CXCL9, CD3E, PDP1, CXCL13, MICB, IGSF21, IL2RG, GBP4, CLEC5A, NUP35, FPR1, SELL, CD3D, C1orf35, TPGS2, NXT2, SPSB1, EPS8, PRRT1, FCGBP, RASSF2
Column: mmc1.docx-0-Gene

Paper: PMC11176645
